Paper: PMC8688935
Source: Rummagene, which extracts columns of genes from supplementary tables. Genes are given as human symbols even where the study used another organism, and not in the table's order.

Column: etm-23-01-11008.nxml--Gene
Caption: 76 proteins showed ‘yes’ or ‘no’ differences between the two groups (Tables II and **III**)  Proteins specific to the MI groupIGHMATP5G2APOC3ROCK2NDRG2TJP2EIF1AXFHL1MPP1CFBCFHGCATATP2B4LPGAT1VWFSNCAEIF3DIGKCC5SERPINA3KF2AHSGVTNFBLTKTPLIN2PSMA2CASTRPL37ARAP1AXDHCOX11FDXRATL2ECM29;AI314180RCC1CHCHD10TMX3MUL1HPXCAPGANP32B
Genes (38): NDRG2 CHCHD10 ATP2B4 LPGAT1 AHSG TJP2 ROCK2 CFH RAP1A VWF MPP1 RPL37A FHL1 GCAT TKT RCC1 ATP5MC2 EIF3D PSMA2 MUL1 XDH ATL2 TMX3 VTN CAPG COX11 FDXR HPX PLIN2 ANP32B SNCA EIF1AX APOC3 C5 CFB CAST FBL F2
